Gene lists read by software from the paper's tables and supplementary files (Rummagene). Names were converted to human gene symbols, whatever the organism studied; row order is not kept.

Genes (101): ESCO2, PARPBP, GTSE1, NUF2, UBE2C, CENPF, CDC20, MCM10, DLGAP5, BUB1B, UBE2T, KIF4A, SHCBP1, RUMY2, CDC45, EXO1, PKMYT1, DEPDC1B, GINS1, MKI67, CDC25C, AURKB, TRIP13, FOXM1, CEP55, NCAPH, IQGAP3, PCLAF, OIP5, SGO1, NCAPG, PRC1, CDK1, BIRC5, MYBL2, KIF2C, UHRF1, POLQ, CENPE, PLK1, DDIAS, CDKN3, TOP2A, ANLN, CIT, PIMREG, TK1, HMMR, RRM2, ASPM, KIF14, SPC24, RUMY4, SKA1, AURKA, MND1, ARHGAP11A, ESPL1, ASF1B, HJURP, NEK2, E2F2, CENPU, ERCC6L, CDCA5, KIF15, CCNA2, CENPA, ORC1, MELK, EZH2, CDCA2, BUB1, ORC6, PBK, LMNB1, RACGAP1, DTL, TROAP, TACC3, KIF18B, NEIL3, KIF20A, SKA3, NUSAP1, SPAG5, KIF11, CCNE2, KIF23, CCNB1, TPX2, SPC25, BLM, DIAPH3, KIFC1, RAD54L, FAM111B, CKAP2L, RUMY1, CDCA8, CDCA3
Column: mmc2.xlsx-Sheet1-Gene
Caption: Multimedia component 2

Paper: PMC10709018
